Source: Rummagene, which extracts columns of genes from supplementary tables. Genes are given as human symbols even where the study used another organism, and not in the table's order.

Genes (162): PLEKHM1, CNST, PHLDA1, ADIPOR2, IL1RAP, IL36R, CAB39L, ABTB2, CHMP2B, RASGEF1B, TIAM1, ARK2N, HIF1A, NIBAN2, UBL3, GLTP, PPL, CAST, ALOX12, KATNBL1, KIF21A, LPIN1, AREG, STK39, TP53BP2, EMP1, ALOX15, RIOK3, ELMO2, GNG12, DSC2, DOCK9, NAMPT, ETNK2, EPB41L4A, SNX24, INPP4B, CYP4F3, KAT2B, ZNF365, ZFAND5, SRGAP1, TRIP10, CCNG2, TIPARP, RAP2A, NPAS2, PSD3, HIPK3, GRHL1, CGNL1, MRPS10, MOSPD1, FBXO34, WASL, CEP20, PPP1CB, AIFM2, MARCHF5, EREG, MEGF9, RNF169, IL12A, PHACTR2, MSMO1, ATOSA, TRPS1, RAB5B, B4GALT5, TMEM154, TSC22D2, CAB39, ZNF714, RALA, KRT7, ZNF117, DOCK3, TMOD3, TSPAN6, PADI1, PI4K2A, PHACTR4, MGLL, CPEB4, GID8, CITED2, PLEKHA6, GAREM1, CNN3, PIM1, CTTNBP2NL, MYO6, KIF1B, HECTD1, BNIP3, TUBB2A, TOM1, ZNF431, B4GALT1, AMFR, ZNF185, IGF2BP3, S100A12, PDIA6, TAB3, GABARAPL2, GSTA4, RIT1, RFFL, ENDOU, NPEPPS, PFKFB3, PRDM1, RNF11, SUCO, WNK1, SLC16A9, PTPN3, KIAA0232, IL13RA1, CAPN5, LYPLA1, TOR1AIP2, WDR26, CAMK2N1, RMND5A, AK4, SECISBP2L, CRISP2, RAB2A, CLOCK, TWF1, DENND10, ARHGAP10, PELI1, SASH1, SNX16, SYNPO2L, AHNAK2, CPPED1, IL1RN, TUFT1, SNX9, ESRP1, PEA15, NCOA1, MXD1, PTN, CCDC6, ABLIM3, ACTG1, ZNF823, RLIG1, ABLIM1, CYP2S1, SPTLC1, CCNYL1, USP6NL, CDS1, UNC13B, STRADB, SAMD5
Column: pone.0040676.s001.xls-Sheet0-mRNA_ID
Caption: full list of all differentially regulated mRNAs regardless of fold change is available in **Table S1**  The full list of 346 differentially regulated mRNAs targeted by differentially regulated miRNAs. (XLS)  Click here for additional data file

Genes (158): RNF11, SNX9, STK39, IL36R, IL12A, ESRP1, ABTB2, CNN3, SNX16, MARCHF5, MYO6, SRGAP1, GLTP, KATNBL1, IGF2BP3, CAPN5, CYP4F3, SNX24, CCNG2, DOCK3, AK4, GAREM1, ZFAND5, PHLDA1, GABARAPL2, CAB39L, SLC16A9, ALOX12, TOR1AIP2, ENDOU, PSD3, PHACTR4, ABLIM1, NAMPT, IL1RAP, IL13RA1, RALA, S100A12, EREG, SPTLC1, RAP2A, PEA15, ZNF714, MSMO1, KRT7, RASGEF1B, CRISP2, ZNF431, CDS1, CHMP2B, TSC22D2, NPEPPS, ZNF823, CEP20, KIAA0232, PELI1, CAST, CLOCK, TSPAN6, MXD1, SECISBP2L, CTTNBP2NL, HECTD1, ELMO2, KIF21A, AHNAK2, TUBB2A, SYNPO2L, SAMD5, RAB5B, ABLIM3, CYP2S1, ARHGAP10, TMOD3, DOCK9, B4GALT1, KAT2B, MRPS10, TMEM154, DENND10, FBXO34, CGNL1, TIPARP, RFFL, AMFR, NIBAN2, CCNYL1, GSTA4, PFKFB3, TUFT1, IL1RN, EMP1, UNC13B, WDR26, ACTG1, PRDM1, TAB3, MOSPD1, LPIN1, WNK1, KIF1B, TRIP10, GNG12, WASL, CITED2, ZNF365, CAB39, HIPK3, PI4K2A, RIOK3, PLEKHA6, DSC2, CAMK2N1, HIF1A, RLIG1, RNF169, CNST, GID8, BNIP3, ZNF117, CPEB4, UBL3, GRHL1, ADIPOR2, CCDC6, PPP1CB, PIM1, ALOX15, TRPS1, TP53BP2, PTPN3, CPPED1, ATOSA, RMND5A, INPP4B, ETNK2, PDIA6, USP6NL, PADI1, SASH1, PTN, ZNF185, LYPLA1, AIFM2, PHACTR2, RAB2A, MGLL, PLEKHM1, NPAS2, MEGF9, ARK2N, TIAM1, B4GALT5, STRADB, NCOA1, EPB41L4A, SUCO, PPL
Column: pone.0040676.s001.xls-Sheet0-IPA_Symbol

Paper: PMC3398046
